Gene lists read by software from the paper's tables and supplementary files (Rummagene). Names were converted to human gene symbols, whatever the organism studied; row order is not kept.

Genes (105): LDLRAD2, PRAMEF2, IFFO2, CELA2A, HNRNPR, ARHGEF10L, AKR7L, PRDM2, E2F2, PRAMEF7, CNR2, IGSF21, WNT4, EFHD2, PRAMEF4, HSPG2, AADACL3, KIF1B, ARHGEF19, ECE1, NIPAL3, PAX7, ASAP3, PDPN, ALPL, PRAMEF13, LUZP1, PADI6, RPL11, PRAMEF22, C1QA, PRAMEF17, CELA3B, MRTO4, LYPLA2, EPHA8, RAP1GAP, TAS1R2, ALDH4A1, EPHB2, FUCA1, SPATA21, CDC42, TCEA3, PRAMEF9, VPS13D, AKR7A3, PRAMEF20, PITHD1, IL22RA1, KLHDC7A, USP48, CELA3A, PRAMEF15, IFNLR1, TNFRSF8, RCC2, PRAMEF10, HTR1D, TMEM51, HMGCL, NBPF3, ELOA, RCAN3, ZBTB40, FHAD1, EMC1, UBR4, CFAP107, KDM1A, KAZN, PRAMEF18, DHRS3, PGD, CORT, SRSF10, STPG1, AKR7A2, CASP9, C1QB, GRHL3, DFFA, PRAMEF6, ID3, CELA2B, PRAMEF8, TNFRSF1B, PNRC2, NCMAP, PRAMEF5, PRAMEF11, CAPZB, ZNF436, SLC66A1, PRAMEF1, PRAMEF12, SRRM1, GALE, AADACL4, C1QC, MYOM3, ACTL8, HNRNPCL1, PRAMEF14, CTRC
Column: MOL2-12-724-s005.xlsx-Sheet1-Unnamed_3
Caption: genes in each dataset were discovered based on the CC cutoff of >0.95 (Table **S2**)  Table S2. List of genes that have highly correlated copy numbers with SRARP at a correlation coefficient cutoff of > 0.95 across 37 datasets in malignancies  Click here for additional data file

Genes (7): FAM131C, SPEN, CLCNKA, ZBTB17, UQCRHL, CLCNKB, HSPB7
Column: MOL2-12-724-s005.xlsx-Sheet1-Unnamed_4

Genes (153): PRAMEF20, ACTL8, ARHGEF10L, CPLANE2, ZBTB17, FBXO6, CAMTA1, PRAMEF10, AKR7L, ARHGEF19, PADI4, FBXO44, MFAP2, TMEM201, NPPA, CAPZB, TNFRSF8, TMEM51, PLA2G2A, PRAMEF7, PRAMEF11, UBR4, H6PD, IFFO2, CLCNKA, KIF17, ENO1, GPR157, EXOSC10, DISP3, PRDM2, RCC2, PDPN, KAZN, MTHFR, AKR7A3, UBXN10, PIK3CD, CELA2B, NBL1, PRAMEF4, VAMP3, CELA2A, RNF186, PLA2G2C, SRM, PLOD1, PRAMEF18, LZIC, DNAJC16, TARDBP, MTOR, IGSF21, RERE, PRAMEF9, PADI2, ALDH4A1, CIROZ, CLCNKB, CLSTN1, CDA, NBPF1, PAX7, SPATA21, DRAXIN, HNRNPCL1, PRAMEF13, CFAP107, PLA2G5, ATP13A2, MUL1, PRAMEF6, NPPB, DDI2, EMC1, PRAMEF22, FBLIM1, PLA2G2F, PER3, CROCC, CTNNBIP1, TNFRSF9, DDOST, PRAMEF8, VPS13D, PRAMEF17, NMNAT1, TAS1R2, PADI1, SLC2A5, CA6, MICOS10, SLC25A34, TMEM82, PLA2G2E, PRAMEF5, HSPB7, UTS2, CASP9, PINK1, AKR7A2, FBXO42, FHAD1, MRTO4, PLEKHM2, SLC25A33, PARK7, CASZ1, AADACL3, FAM131C, TMCO4, EPHA2, SLC45A1, MIIP, PADI6, PRAMEF12, KIAA2013, EFHD2, CAMK2N1, AADACL4, PADI3, AGMAT, KLHDC7A, PRAMEF14, ERRFI1, SLC2A7, MFN2, NECAP2, SH2D5, SZRD1, SPEN, CLCN6, TNFRSF1B, UQCRHL, OTUD3, PLA2G2D, SPSB1, AGTRAP, PRAMEF1, PRAMEF2, FAM43B, SLC66A1, MASP2, CTRC, VWA5B1, UBIAD1, DHRS3, MAD2L2, HTR6, PRAMEF15, ANGPTL7, FBXO2, SDHB
Column: MOL2-12-724-s005.xlsx-Sheet1-Unnamed_5

Genes (6): SPEN, UQCRHL, CLCNKB, ZBTB17, FAM131C, CLCNKA
Column: MOL2-12-724-s005.xlsx-Sheet1-Unnamed_6

Genes (19): PLEKHM2, SLC25A34, EFHD2, CELA2B, DNAJC16, CTRC, CASP9, TMEM82, CELA2A, SPEN, EPHA2, FBLIM1, FHAD1, CLCNKA, DDI2, TMEM51, ZBTB17, HSPB7, AGMAT
Column: MOL2-12-724-s005.xlsx-Sheet1-Unnamed_8

Genes (10): HSPB7, ATP13A2, ARHGEF19, CLCNKB, MFAP2, CLCNKA, FAM131C, ZBTB17, CROCC, EPHA2
Column: MOL2-12-724-s005.xlsx-Sheet1-Unnamed_9

Genes (6): CLCNKB, ARHGEF19, HSPB7, EPHA2, FAM131C, CLCNKA
Column: MOL2-12-724-s005.xlsx-Sheet1-Unnamed_10

Genes (122): PRAMEF15, AGMAT, DNAJC16, CORT, SLC45A1, PLA2G2E, CELA2B, UBE4B, CLCN6, PLOD1, FBLIM1, DRAXIN, MTHFR, EFHD2, MFN2, PARK7, HTR6, RERE, NPPA, PIK3CD, MFAP2, CFAP107, SLC2A5, SPSB1, DDI2, SLC25A33, EPHA2, GPR157, PRAMEF11, PRAMEF7, RBP7, CPLANE2, PDPN, DHRS3, CLCNKB, MTOR, TNFRSF9, KIF17, UBIAD1, PRAMEF17, PRAMEF12, ZBTB17, PRAMEF13, SH2D5, DISP3, HNRNPCL1, EIF4G3, PRAMEF22, PRAMEF4, TNFRSF8, CLCNKA, SLC2A7, SZRD1, PRAMEF5, AADACL4, HP1BP3, MAD2L2, TNFRSF1B, FBXO6, TMEM201, PRAMEF2, ENO1, PADI2, CROCC, DDOST, CLSTN1, PRAMEF1, FAM131C, TMCO4, CASP9, NPPB, RNF186, PRAMEF14, VPS13D, FBXO42, CIROZ, CASZ1, FBXO44, TARDBP, PRAMEF18, NBL1, PINK1, MICOS10, PEX14, PRAMEF6, ERRFI1, ANGPTL7, CELA2A, MASP2, SPATA21, H6PD, NECAP2, NBPF1, OTUD3, FBXO2, NMNAT1, KIF1B, HSPB7, SDHB, PRAMEF9, SLC25A34, DFFA, CDA, SRM, CTRC, PRAMEF20, AADACL3, ATP13A2, FAM43B, PLEKHM2, PRAMEF8, TMEM82, CTNNBIP1, PRAMEF10, LZIC, ARHGEF19, EXOSC10, UQCRHL, MIIP, KIAA2013, CA6, AGTRAP
Column: MOL2-12-724-s005.xlsx-Sheet1-Unnamed_13

Genes (190): TMEM82, ALDH4A1, XKR8, ZNF593, LUZP1, CELA3A, ID3, RUNX3, HNRNPR, AHDC1, E2F2, YTHDF2, NIPAL3, CNKSR1, RAB42, CD52, PLA2G2D, RPL11, PADI4, OTUD3, THEMIS2, SLC25A34, CLCNKB, SRRM1, TMCO4, IL22RA1, PAQR7, SRSF10, SYTL1, SPATA21, LYPLA2, HTR1D, LDLRAD2, KDF1, IFFO2, CELA3B, PPP1R8, FUCA1, ZBTB40, RSRP1, TRIM63, USP48, IFNLR1, DDOST, ARHGEF19, EPHA2, NBPF3, ZNF683, GPATCH3, RCC1, PNRC2, KIF17, GPR3, KLHDC7A, NBPF1, PITHD1, RNF186, MUL1, ATP5IF1, TAS1R2, HTR6, EPHB2, CDA, NUDC, CAMK2N1, RPA2, OPRD1, KDM1A, CLCNKA, SH2D5, UBXN10, MACO1, MICOS10, GPN2, FAM131C, PAX7, SYF2, PLA2G5, SMPDL3B, WNT4, EYA3, AKR7A3, RCAN3, PLA2G2E, C1QB, FGR, CEP85, SLC66A1, HMGN2, RAP1GAP, PLA2G2C, MRTO4, LDLRAP1, PADI2, DNAJC8, C1QC, SH3BGRL3, FBLIM1, PIGV, PLA2G2A, ELOA, ECE1, WASF2, CD164L2, CATSPER4, SZRD1, CLIC4, ATP13A2, STPG1, MYOM3, ACTL8, HSPB7, TRNP1, SELENON, SFN, CRYBG2, AUNIP, MAP3K6, NR0B2, LIN28A, HMGCL, SDHB, SLC9A1, FAM43B, AKR7L, WDTC1, AKR7A2, ZDHHC18, PTAFR, DHDDS, FBXO42, ARID1A, PHACTR4, RPS6KA1, TAF12, ALPL, FAM76A, EPHA8, SLC30A2, EPB41, PADI3, MED18, EXTL1, TMEM50A, SPEN, PAFAH2, STMN1, PLA2G2F, CROCC, C1QA, UBR4, FCN3, GRHL3, PLEKHM2, TMEM222, MFAP2, CAPZB, IGSF21, TENT5B, NECAP2, IFI6, GALE, TCEA3, HSPG2, VWA5B1, TRNAU1AP, ZNF436, RCC2, CNR2, PADI6, ASAP3, PADI1, CDC42, EMC1, FAM110D, RHCE, PDIK1L, RHD, NBL1, NCMAP, UBXN11, PINK1, ZBTB17, ARHGEF10L, STX12, CPLANE2, UQCRHL, MTFR1L, GMEB1, SESN2
Column: MOL2-12-724-s005.xlsx-Sheet1-Unnamed_14

Genes (178): UBR4, SLC45A1, RAP1GAP, TMEM51, ATP13A2, SH2D5, C1QC, DDOST, EPHA2, TMEM201, RERE, NBPF1, PRAMEF11, PGD, PLA2G2C, AKR7A2, CAPZB, VAMP3, CLSTN1, FBXO44, EPHA8, UTS2, HSPB7, AGTRAP, AADACL4, NPPA, WNT4, PADI6, FAM43B, PLA2G2A, CELA3B, PLOD1, UBE4B, PRAMEF8, MAD2L2, KLHDC7A, DFFA, PRAMEF5, PADI2, PADI4, FBXO2, AKR7L, MTOR, NMNAT1, DNAJC16, ERRFI1, C1QB, KAZN, EXOSC10, PLA2G2F, PER3, AKR7A3, PRAMEF22, RNF186, RBP7, MIIP, OTUD3, SLC66A1, PIK3CD, PRAMEF6, NECAP2, PRAMEF2, PRAMEF18, CLCN6, PLA2G5, PLA2G2E, PRAMEF9, RCC2, CLCNKA, EFHD2, CAMTA1, MFAP2, C1QA, CLCNKB, CROCC, PRDM2, UBIAD1, ENO1, NPPB, SLC2A7, CELA2A, H6PD, GPR157, FHAD1, ZBTB40, PRAMEF13, NBPF3, IFFO2, CTNNBIP1, PADI3, PARK7, ARHGEF19, PLA2G2D, FBXO6, HSPG2, PRAMEF12, AGMAT, ANGPTL7, HNRNPCL1, FBXO42, KIAA2013, EIF4G3, CASP9, ZBTB17, AADACL3, SDHB, ARHGEF10L, FBLIM1, TNFRSF9, TARDBP, PRAMEF15, IGSF21, DHRS3, CA6, UQCRHL, DRAXIN, PRAMEF14, PLEKHM2, MTHFR, KIF17, PADI1, CPLANE2, PRAMEF10, TAS1R2, SPATA21, ALDH4A1, CDC42, CIROZ, SLC2A5, NBL1, PRAMEF4, ACTL8, DISP3, VWA5B1, CASZ1, KIF1B, PEX14, SLC25A33, FAM131C, HTR6, HP1BP3, SPEN, CTRC, TMCO4, MRTO4, LDLRAD2, TNFRSF1B, VPS13D, SLC25A34, MFN2, LZIC, MICOS10, TNFRSF8, CFAP107, SPSB1, PINK1, UBXN10, CDA, CORT, SZRD1, USP48, CELA3A, PRAMEF1, SRM, CAMK2N1, EMC1, MUL1, PDPN, CELA2B, PRAMEF7, DDI2, TMEM82, PAX7, PRAMEF20, PRAMEF17, ECE1, ALPL, MASP2
Column: MOL2-12-724-s005.xlsx-Sheet1-Unnamed_15

Genes (24): DDI2, DNAJC16, CELA2B, KAZN, CELA2A, ZBTB17, FBXO42, SPEN, CTRC, PRDM2, TMEM51, SLC25A34, EFHD2, PDPN, AGMAT, HSPB7, FBLIM1, PLEKHM2, CASP9, SZRD1, FHAD1, SPATA21, TMEM82, NECAP2
Column: MOL2-12-724-s005.xlsx-Sheet1-Unnamed_16

Genes (10): SZRD1, ZBTB17, PLEKHM2, TMEM82, HSPB7, FBXO42, SPATA21, SLC25A34, FBLIM1, NECAP2
Column: MOL2-12-724-s005.xlsx-Sheet1-Unnamed_17

Genes (108): PRAMEF15, TMEM51, IFFO2, NECAP2, TMEM82, FAM131C, UQCRHL, ACTL8, CROCC, EXOSC10, PRAMEF5, FBLIM1, PADI3, MAD2L2, MTOR, NPPB, MRTO4, NPPA, TARDBP, EPHA2, CLCN6, PRAMEF20, PADI2, UBE4B, ATP13A2, SDHB, KAZN, MASP2, RBP7, PGD, HNRNPCL1, RCC2, CELA2B, FHAD1, NBPF1, PLEKHM2, KLHDC7A, PRAMEF8, PADI1, PRAMEF17, FBXO42, IGSF21, FBXO6, CAPZB, CPLANE2, SLC66A1, CASP9, AGTRAP, CLCNKB, PRAMEF1, PRAMEF11, PRAMEF4, ALDH4A1, PRAMEF13, CELA2A, PRAMEF10, TAS1R2, DFFA, AKR7A2, PRAMEF18, PRAMEF7, EFHD2, CTRC, AKR7A3, SLC25A34, CIROZ, PAX7, PLOD1, SPEN, PRAMEF6, PADI6, ARHGEF19, PADI4, AKR7L, DDI2, PDPN, LZIC, CTNNBIP1, HSPB7, KIF1B, PRAMEF22, CASZ1, SZRD1, SPATA21, PRDM2, CLCNKA, FBXO44, UBR4, PRAMEF2, SRM, UBIAD1, KIAA2013, AGMAT, DRAXIN, PRAMEF14, CORT, ARHGEF10L, PRAMEF9, MFAP2, DISP3, DNAJC16, EMC1, FBXO2, ZBTB17, ANGPTL7, PEX14, NMNAT1, MTHFR
Column: MOL2-12-724-s005.xlsx-Sheet1-Unnamed_19

Genes (7): EPHA2, FAM131C, HSPB7, CLCNKB, ZBTB17, ARHGEF19, CLCNKA
Column: MOL2-12-724-s005.xlsx-Sheet1-Unnamed_20; MOL2-12-724-s005.xlsx-Sheet1-Unnamed_21

Genes (132): JPT1, CDC37, TIMM29, ARMC7, ICAM5, TYK2, WDR83OS, EIF3G, ATP13A2, LYL1, AGMAT, SLC25A19, P2RY11, NECAP2, HID1, PPAN-P2RY11, RGL3, MAN2B1, KRI1, FADS6, JUNB, RAVER1, RAB3D, BEST2, SLC16A5, WDR83, FDXR, DAND5, LDLR, ILF3, S1PR5, CPLANE2, DOCK6, PRKCSH, HSPB7, ZGLP1, CROCC, ODAD3, ATP5PD, SWSAP1, EPOR, YIPF2, EPHA2, ELAVL3, SUMO2, S1PR2, DDI2, SYCE2, ECSIT, KLF1, OTOP2, SLC44A2, ICAM1, SLC25A34, GCDH, FAM131C, CDKN2D, AP1M2, RAD23A, PLPPR2, ZBTB17, RNASEH2A, SHFL, TMEM82, FDX2, CARM1, ZNF653, NBPF1, ARHGEF19, FBLIM1, KEAP1, PRDX2, CCDC159, ZNF791, DNM2, ELOF1, DNMT1, KANK2, TRMT1, CDR2L, GGA3, DHPS, OTOP3, ANGPTL6, MAST1, MRPL58, TRIR, PPAN, NACC1, FBXW9, DNASE2, SPC24, PLEKHM2, CALR, SPATA21, RTBDN, USH1G, CLCNKB, MRPS7, FARSA, MFAP2, C19orf38, GADD45GIP1, STX10, MIF4GD, QTRT1, GRIN2C, KCTD2, NFIX, IER2, TNPO2, TMEM205, ICAM4, CNN1, ZNF490, NT5C, UQCRHL, GET3, ICAM3, FBXO42, ATG4D, SZRD1, ACP5, NUP85, HOOK2, MRPL4, SMARCA4, TSPAN16, TMED1, SPEN, PDE4A, CLCNKA
Column: MOL2-12-724-s005.xlsx-Sheet1-Unnamed_23

Genes (123): ATP13A2, PRAMEF1, PADI3, TNFRSF14, PRAMEF9, ZBTB17, AJAP1, MMP23B, PLEKHM2, FBLIM1, PRDM2, PRAMEF8, TMEM52, PRDM16, CELA2B, CFAP74, PRAMEF10, NBPF1, PADI4, PRAMEF5, RER1, PRAMEF14, PRAMEF18, FBXO6, GABRD, SZRD1, PLOD1, PANK4, PRAMEF11, ACTL8, PADI6, NADK, PRAMEF4, PRAMEF22, MIB2, EFHD2, WRAP73, PRKCZ, CDK11B, CCDC27, MAD2L2, MMEL1, RCC2, PRAMEF15, TNFRSF8, CDK11A, NPPB, AADACL4, PRAMEF6, FBXO42, DNAJC16, SLC35E2B, MTHFR, MFN2, SDHB, PRAMEF13, SPATA21, DFFB, VPS13D, DDI2, KAZN, DHRS3, AADACL3, CLCNKA, KLHDC7A, MFAP2, CPLANE2, GNB1, PADI2, PRAMEF7, NECAP2, FHAD1, SPEN, ARHGEF16, PRXL2B, MEGF6, PDPN, KIAA2013, MIIP, CFAP107, EPHA2, FAAP20, DRAXIN, PRAMEF2, CEP104, TP73, AGMAT, CTRC, TPRG1L, SKI, ACTRT2, CROCC, ARHGEF10L, CALML6, CLCN6, HNRNPCL1, HSPB7, TNFRSF1B, SSU72, PRAMEF17, PRAMEF20, TMEM51, TMEM240, CLCNKB, FAM131C, TMEM82, SLC25A34, HES5, ATAD3A, AGTRAP, CASP9, CELA2A, UQCRHL, MORN1, NPPA, PEX10, PADI1, LRRC47, IGSF21, PLCH2, PRAMEF12, ARHGEF19, C1orf174
Column: MOL2-12-724-s005.xlsx-Sheet1-Unnamed_24

Genes (170): YARS1, DMRTB1, MECR, VWA5B1, CDC42, CNR2, ZNF436, EPHB2, CELA3A, IFNLR1, PLA2G2A, ECE1, MUL1, SPEN, SDC3, PINK1, ARHGEF19, TMCO4, RSRP1, RCAN3, GALE, UBR4, PLA2G2C, RNF19B, YIPF1, CEP104, ZBTB8A, ASAP3, SRSF10, CPLANE2, DIO1, MRTO4, EMC1, GRHL3, SYNC, UBXN10, CLCNKA, PTPRU, CSMD2, ACOT11, MICOS10, LRRC47, IFT25, PADI6, TNFRSF14, NKAIN1, RNF186, CCDC27, TMEM50A, MMEL1, RCC2, CDA, AKR7A3, TAS1R2, HPCA, ZNF362, SRRM1, HSPB7, CAPZB, AKR7L, CDCP2, HSPG2, FAM43B, TMEM54, C1orf94, ARHGEF16, HTR1D, IFFO2, CAMK2N1, TP73, PADI1, C1orf174, HES5, TMEM200B, CELA3B, NHSL3, NBL1, SYF2, FAM131C, WNT4, ID3, NIPAL3, PRXL2B, SH2D5, FUCA1, LDLRAD1, SPATA21, PLA2G2D, CLCNKB, SZRD1, TCEANC2, FNDC5, C1QC, ELOA, GLIS1, RBBP4, LUZP1, ALDH4A1, EPHA8, IGSF21, EPHA2, S100PBP, ZBTB40, HTR6, SDHB, EPB41, EIF4G3, SRSF4, IL22RA1, PADI4, RAP1GAP, KLHDC7A, LAPTM5, ACTL8, RPL11, TMEM82, MRPL37, NCMAP, PLA2G5, AK2, LDLRAD2, CLIC4, LYPLA2, TCEA3, USP48, C1QA, RHCE, PUM1, AKR7A2, ZBTB17, FBLIM1, ALPL, STPG1, HMGCL, MATN1, KIF17, WRAP73, MYOM3, SSBP3, FBXO42, SLC25A34, PLA2G2E, PAX7, CYB5R5, SLC66A1, TSLIG1, TRIM62, PITHD1, LRRC42, TMEM59, DDOST, NDC1, ZBTB8B, PADI2, HMGB4, DFFB, FAM151A, OTUD3, KDM1A, C1QB, PADI3, HNRNPR, RUNX3, A3GALT2, PNRC2, MEGF6, UQCRHL, HP1BP3, E2F2, ARHGEF10L
Column: MOL2-12-724-s005.xlsx-Sheet1-Unnamed_25

Genes (117): GRHL3, CAPZB, LYPLA2, NPPA, RUNX3, TMEM82, PLA2G2D, HSPB7, TMCO4, AUNIP, SLC66A1, CASP9, TMEM51, MFAP2, SPATA21, TAS1R2, AKR7A3, CLCNKB, AKR7L, ALDH4A1, FBXO42, SLC25A34, HTR1D, PITHD1, CLIC4, CLCNKA, PLA2G2A, DHRS3, SDHB, IFFO2, ASAP3, CELA2B, CTRC, RCC2, MTHFR, FUCA1, ATP13A2, PADI2, CNR2, CPLANE2, DNAJC16, EPHB2, C1QB, FBLIM1, KIAA2013, ELOA, FHAD1, SRRM1, KLHDC7A, MTFR1L, NCMAP, ACTL8, RPL11, SRSF10, MRTO4, PLEKHM2, NECAP2, ZBTB40, VPS13D, RNF186, WNT4, LUZP1, KAZN, MICOS10, DDI2, PADI1, SZRD1, AKR7A2, PNRC2, CELA2A, PLA2G5, NPPB, KDM1A, PADI6, HTR6, UBXN10, IGSF21, ARHGEF10L, EPHA2, MFN2, NIPAL3, ZNF436, MIIP, PAX7, FAM131C, CROCC, PLA2G2E, PINK1, HMGCL, DDOST, KIF17, GALE, UBR4, TCEA3, SH2D5, STPG1, TNFRSF1B, RCAN3, UQCRHL, PLOD1, SPEN, E2F2, C1QC, CLCN6, C1QA, PLA2G2F, ZBTB17, EPHA8, TNFRSF8, ID3, EFHD2, PADI4, NBL1, PLA2G2C, NBPF1, SELENON, PADI3
Column: MOL2-12-724-s005.xlsx-Sheet1-Unnamed_29

Genes (323): DLGAP3, CD164L2, NBPF1, GRHL3, NBPF3, PLOD1, PPP1R8, ARHGEF19, TINAGL1, IQCC, CELA2A, DHRS3, TMEM54, MANEAL, NBL1, PINK1, KPNA6, PRAMEF13, PEF1, PRAMEF20, CAMK2N1, PLA2G5, CLCNKB, CTRC, RPS6KA1, MIIP, MAN1C1, SH3BGRL3, ZNF683, FBXO6, ALPL, SESN2, MAP3K6, RHBDL2, ASAP3, PITHD1, SRSF4, KDM1A, AK2, HSPG2, RHCE, PRAMEF12, SYNC, FBLIM1, HMGN2, SRRM1, HTR6, KLHDC7A, ELOA, STMN1, UBXN11, RNF186, C1orf122, ZCCHC17, FCN3, PTAFR, STPG1, PADI4, EXTL1, FHL3, CNR2, GRIK3, PLA2G2E, WNT4, RCC1, PRAMEF7, GNL2, ARHGEF10L, C1QB, YRDC, PAQR7, MAD2L2, GMEB1, NPPA, YTHDF2, ZBTB8A, AKR7A3, VPS13D, ECE1, FGR, POU3F1, RCC2, TNFRSF8, PIGV, DNAJC8, KAZN, RPL11, ZDHHC18, CNKSR1, CFAP107, PRAMEF6, STX12, TXLNA, MTF1, TSLIG1, UBIAD1, PHACTR4, EIF4G3, GPN2, MED18, NECAP2, NKAIN1, UQCRHL, MARCKSL1, FBXO2, PADI1, EIF3I, ZBTB17, RUNX3, OPRD1, PLA2G2D, WDTC1, HPCA, PLA2G2C, PRAMEF8, PRAMEF15, PLEKHM2, C1orf94, PRAMEF5, SLC30A2, FBXO44, CATSPER4, WASF2, MYOM3, GJA4, SRSF10, MTFR1L, MICOS10, RAP1GAP, OTUD3, KIF17, USP48, GALE, GPR3, PADI3, HCRTR1, AADACL3, TAS1R2, NR0B2, PRAMEF9, ZBTB8B, ATP13A2, HP1BP3, SERINC2, NDUFS5, CSMD2, MUL1, SZRD1, TRNAU1AP, LIN28A, AKR7A2, SLC66A1, ZNF362, SELENON, PRDM2, GPATCH3, CRYBG2, PTP4A2, AADACL4, ALDH4A1, PTPRU, NUDC, TRIM62, FBXO42, MFN2, RSRP1, RBBP4, GJB5, CROCC, CDCA8, PADI6, KIAA2013, TMCO4, CDA, EPHA2, ZSCAN20, SDC3, IL22RA1, CLCN6, IFI6, RRAGC, FUCA1, SFN, ADGRB2, LDLRAP1, HNRNPR, UBXN10, TRIM63, PUM1, SF3A3, SNIP1, IGSF21, PRAMEF22, AHDC1, SNRNP40, KDF1, TMEM234, MECR, PLA2G2A, FAM167B, CEP85, TMEM82, MEAF6, LDLRAD2, NHSL3, FAM131C, C1QA, TNFRSF1B, GJB3, CELA3A, VWA5B1, RSPO1, CASP9, AUNIP, TENT5B, LYPLA2, PRAMEF18, TMEM222, SDHB, EPHB2, DCDC2B, FAM110D, MFAP2, PRAMEF14, ZNF436, COL16A1, TSSK3, HMGCL, XKR8, SH2D5, FABP3, AIRIM, CD52, AGMAT, DDOST, IFFO2, RNF19B, PNRC2, EPHA8, AKR7L, HSPB7, EYA3, MACO1, PDPN, SLC9A1, TCEA3, RAB42, PLA2G2F, LUZP1, SMIM12, PRAMEF17, IFNLR1, AGTRAP, PHC2, DNAJC16, PAFAH2, CAPZB, PDIK1L, NIPAL3, KHDRBS1, SPEN, BSDC1, DRAXIN, GJA9, EPB41, MATN1, DISP3, UBR4, CLCNKA, SYF2, SLC25A34, UTP11, FHAD1, ZBTB40, MRTO4, EPHA10, CDC42, DDI2, PADI2, ATP5IF1, TRNP1, ZC3H12A, ZNF593, GJB4, TMEM39B, DHDDS, EFHD2, NPPB, CELA2B, INPP5B, FAM76A, DNALI1, TMEM50A, SYTL1, RCAN3, ACTL8, E2F2, YARS1, CCDC28B, FNDC5, CELA3B, NCMAP, CLIC4, FAM43B, LAPTM5, RPA2, LCK, EMC1, HTR1D, PAX7, TMEM200B, ID3, MYCBP, S100PBP, MTHFR, CPLANE2, SMPDL3B, A3GALT2, AKIRIN1, THEMIS2, SPATA21, TMEM51, C1QC
Column: MOL2-12-724-s005.xlsx-Sheet1-Unnamed_30

Paper: PMC5928383 (part 1 of 2)
